Paper: PMC12220333
Gene lists read by software from the paper's tables and supplementary files (Rummagene). Names were converted to human gene symbols, whatever the organism studied; row order is not kept.

Column: 12920_2025_Article_2176.nxml-Table_3-Genes
Genes (5): CHP2, CST6, FLG2, SERPINA12, SLC46A2

Column: 12920_2025_2176_MOESM2_ESM.csv--x
Genes (66): AADAC, AADACL2, ACER1, ANXA9, ASPHD2, ASPRV1, BLMH, BMP7, C3orf52, C6orf132, CHP2, CLDN4, CPM, CST6, DCBLD1, DLX3, DSC1, DSG1, EFNA3, EGR3, EMB, EXOC6B, F2RL1, FAM110A, FLG, FLG2, GJB3, GJB5, GPRIN2, H2AC6, H2BC5, HOPX, HPGD, IL18, IL38, KCNK7, KLC3, KLK5, KPLCE, KRT2, LCE1B, LCE1E, LCE2B, LY6G6C, MAP1LC3A, MARCHF3, MOSPD3, MUC15, NDFIP2, ORAI1, PDLIM2, PLEKHG1, POF1B, PPP1R14C, PSAPL1, RAB11FIP1, RMND5A, SERPINA12, SLC46A2, SLC61A1, SP6, SPRR4, TSPAN5, UBTD1, ZDHHC9, ZNF711

Column: 12920_2025_2176_MOESM3_ESM.xlsx-Sheet1-mitophagy_genes
Genes (38): BCL2L1, BCL2L13, BNIP3, BNIP3L, CALCOCO2, CD300C, CRTC1, FKBP8, FOXO1, FUNDC1, GABARAP, GABARAPL1, GABARAPL2, MAP1LC3A, MAP1LC3B, MAP1LC3C, MARCHF5, MBP, MUL1, NBR1, NLRP3, OPTN, PARL, PC, PGAM5, PINK1, PLEKHM1, PRPF6, RABGEF1, RB1CC1, SQSTM1, STING1, TAX1BP1, TBC1D15, TBC1D17, TBK1, ULK1, ZFYVE1

Column: 12920_2025_2176_MOESM4_ESM.xlsx-Table3_hub_gene-CHP2
Genes (20): AADAC, ACER1, C3orf52, CST6, FLG, FLG2, GJB3, GJB5, GPRIN2, KLC3, KPLCE, KRT2, LCE1B, LCE2B, PSAPL1, SERPINA12, SLC46A2, SPRR4, ZDHHC9, ZNF711

Column: 12920_2025_2176_MOESM9_ESM.xlsx-Sheet1-gene_name
Genes (21): AADAC, ACER1, C3orf52, CHP2, CST6, FLG, FLG2, GJB3, GJB5, GPRIN2, KLC3, KPLCE, KRT2, LCE1B, LCE2B, PSAPL1, SERPINA12, SLC46A2, SPRR4, ZDHHC9, ZNF711
